Paper: PMC10982303
Gene lists read by software from the paper's tables and supplementary files (Rummagene). Names were converted to human gene symbols, whatever the organism studied; row order is not kept.

Column: 41598_2024_57160_MOESM8_ESM.xlsx-Sheet1-GeneSymbol
Genes (177): ANXA1, ARG1, ARG2, B2M, BIRC5, BTLA, CADM1, CALR, CCL1, CCL11, CCL17, CCL19, CCL2, CCL20, CCL21, CCL22, CCL24, CCL26, CCL28, CCL3, CCL4, CCL5, CCL7, CCR10, CCR4, CCR5, CCR6, CCR7, CD160, CD2, CD226, CD244, CD247, CD27, CD274, CD28, CD3D, CD3E, CD3G, CD40, CD40LG, CD48, CD58, CD70, CRTAM, CSF1, CTLA4, CX3CL1, CXCL1, CXCL10, CXCL11, CXCL12, CXCL13, CXCL16, CXCL2, CXCL3, CXCL5, CXCL6, CXCL8, CXCL9, CXCR2, CXCR3, CXCR4, CXCR5, DNMT1, EDNRB, EZH2, GZMB, HAVCR1, HAVCR2, HLA-A, HMGB1, HSP90AA1, HSP90AB1, HSP90B1, HSPA12A, HSPA12B, HSPA13, HSPA14, HSPA1A, HSPA1B, HSPA2, HSPA4, HSPA5, HSPA6, HSPA8, HSPA9, ICAM1, ICOS, ICOSLG, IDO1, IDO2, IFNA1, IFNA10, IFNA13, IFNA14, IFNA16, IFNA17, IFNA2, IFNA21, IFNA4, IFNA5, IFNA6, IFNA7, IFNA8, IFNB1, IFNE, IFNG, IFNW1, IL10, IL12A, IL12B, IL13, IL1A, IL1B, IL2, IL4, IRF5, ITGB2, KLF2, KLRK1, LAG3, LAIR1, LGALS9, MAGEA4, MDM2, MICA, MICB, NECTIN3, NOS1, NOS2, NOS3, NT5C, PDCD1, PDCD1LG2, PDIA3, PRF1, RAET1E, RAET1G, SLAMF1, SLAMF6, SLAMF7, SLAMF8, SLAMF9, SMC3, STAT1, TAP1, TGFB1, TIGIT, TIMD4, TLR1, TLR10, TLR2, TLR3, TLR4, TLR5, TLR6, TLR7, TLR8, TLR9, TNF, TNFRSF14, TNFRSF18, TNFRSF25, TNFRSF4, TNFRSF8, TNFRSF9, TNFSF14, TNFSF15, TNFSF18, TNFSF4, TNFSF8, TNFSF9, TP53, VEGFA, VSIR, VTCN1
